Gene lists read by software from the paper's tables and supplementary files (Rummagene). Names were converted to human gene symbols, whatever the organism studied; row order is not kept.

Genes (7): E2F1, E2F2, E2F3, E2F4, E2F5, E2F6, GAPDH
Column: ppat.1005844.s007.docx-0-Gene
Caption: sample was performed in triplicate. The primers used in this study are listed in **S1 Table**  Summary of primers used for Real-time PCR in this study.(DOCX)  Click here for additional data file

Paper: PMC4993364
